Paper: PMC4741622
Gene lists read by software from the paper's tables and supplementary files (Rummagene). Names were converted to human gene symbols, whatever the organism studied; row order is not kept.

Column: oncotarget-06-31522-s002.xlsx-Genes-Unnamed_2
Caption: knockdown; among these, the BCAT1 gene displayed significant medium suppression value (−8.34 fold; see **Supplemental Table 1B**)
Genes (1480): A4GALT, AADAT, AAMDC, AARS1, AARSD1, ABCA1, ABCB6, ABCC2, ABCC4, ABCC5, ABCC8, ABCG1, ABHD10, ABHD3, ACAA2, ACAD9, ACBD5, ACOT1, ACOT2, ACOX2, ACP6, ACTC1, ACVR2B, ADAM23, ADAMTS1, ADAMTS5, ADAMTS6, ADAP2, ADGRG2, ADGRG6, ADGRL3, AFAP1L2, AFG2B, AGBL5, AGRN, AGT, AHCYL1, AHNAK, AHRR, AIF1L, AIFM2, AJUBA, AKR1B10, AKR1C1, AKR1C3, AKT3, ALCAM, ALDH2, ALDH3A1, ALDH3A2, ALDH9A1, ALG3, ALMS1, ALOX5, ALOX5AP, ALPK2, ALPP, AMACR, AMBP, AMN1, AMOTL2, AMPH, ANAPC15, ANGPTL1, ANKRA2, ANKRD10, ANKRD16, ANKRD29, ANKRD37, ANLN, ANO7, ANPEP, ANXA1, ANXA2R, ANXA3, ANXA8L1, AP2B1, AP2M1, AP3S1, AP3S2, AP4S1, APOBEC3C, APOL1, APOL2, APOL4, AR, ARB2A, AREG, ARFGEF3, ARHGAP1, ARHGAP23, ARHGAP24, ARHGAP25, ARHGAP26, ARHGAP31, ARHGEF2, ARID5B, ARL4C, ARL4D, ARLN, ARMC9, ARMCX6, ASAP1, ASNS, ASPH, ASRGL1, ATF3, ATF4, ATOSA, ATP10B, ATP13A3, ATP2B4, ATP6V0D2, ATP8A2, ATPSCKMT, ATRNL1, ATXN2L, AVPI1, AXL, B3GNT5, B4GALNT4, BAALC, BAMBI, BATF3, BBS4, BCAT1, BEX1, BEX4, BID, BIRC3, BLMH, BMERB1, BMP6, BMP7, BMPR1B, BOD1, BORCS7, BRK1, BSPRY, BST2, BTBD1, BTBD6, BTBD7, BTC, C11orf86, C15orf61, C17orf75, C1GALT1C1, C1R, C1S, C1orf167, C1orf216, C1orf56, C3orf18, C3orf38, C6orf62, CA2, CABLES1, CACNA2D2, CACNG6, CACYBP, CALB1, CALHM3, CALHM6, CAMK2D, CAMKK1, CAPG, CAPS2, CARD10, CARS1, CARS2, CASK, CATSPER1, CBLB, CBLN2, CBR3, CBR4, CBS, CC2D2B, CCDC196, CCDC198, CCDC3, CCDC80, CCDC88C, CCDC9B, CCL26, CCN1, CCNA1, CCNB2, CCPG1, CCR7, CCT6B, CD151, CD1D, CD82, CDC37L1, CDC42EP3, CDH1, CDH13, CDH15, CDH2, CDH23, CDH6, CDK2AP2, CDK6, CDKN2D, CDPF1, CEBPA, CEBPB, CEBPG, CELA3B, CEMIP2, CEMP1, CEP126, CEP15, CEP162, CERT1, CES1, CETN2, CFAP251, CFAP44, CFAP91, CFAP97, CFL2, CGRRF1, CHAC1, CHCHD10, CHCHD7, CHML, CHRNA3, CHST6, CISD2, CISH, CKAP4, CLDN3, CLEC2B, CLEC4E, CLGN, CLIC6, CLINT1, CLK1, CLMB, CLMP, CLN5, CLU, CNIH1, CNN1, CNN2, CNN3, CNOT6, CNPY4, CNTNAP3, COA6, COG6, COL12A1, COL4A1, COL4A2, COL5A1, COL7A1, COL8A1, COMMD10, COMMD9, COPZ2, COQ9, CORO1C, COX18, COX20, COX5A, CPD, CPE, CPEB4, CPM, CPS1, CPVL, CRACDL, CRIPT, CRLF3, CRYBG2, CRYBG3, CSF2, CST6, CSTA, CTAGE1, CTAGE4, CTAGE6, CTCFL, CTDSPL, CTNNB1, CTSV, CTSZ, CTTN, CUL4B, CXCL12, CXXC5, CYB5B, CYBRD1, CYP2J2, CYRIA, DAAM1, DAGLA, DAPK2, DAPL1, DCAF12L1, DCBLD2, DCUN1D1, DDAH2, DDHD1, DDIT3, DDIT4L, DDR2, DDX52, DDX6, DEF6, DEFB1, DENND11, DENND2D, DEPP1, DEPTOR, DERA, DESI1, DGAT2, DHFR2, DHRS13, DHRS7, DHRSX, DHX58, DICER1, DIDO1, DIMT1, DIPK2A, DIS3, DLG1, DLL1, DNAAF11, DNAAF2, DNAH14, DNAH5, DNAJA1, DNAJB9, DNAJC28, DOCK2, DOCK9, DOK7, DPY19L2, DPYSL5, DRC10, DRC3, DRC9, DST, DTWD1, DTX1, DTX3, DUSP10, DUSP14, DUSP23, DUSP5, DUSP6, DYRK2, DZIP1L, E2F5, EBP, ECEL1, ECI1, ECM1, ECM2, EDIL3, EDN1, EEF1E1, EFHD1, EFHD2, EFR3B, EGLN3, EHF, EHHADH, EIF1, EIF2S2, EIF3C, EIF4EBP1, EIF4EBP2, EIF4H, EIF5, EIF5A2, ELAC1, ELL2, ELOB, EMILIN2, EMP1, EMP3, ENAH, ENPP5, ENTREP1, EPCAM, EPHA10, EPHA4, EPM2AIP1, EPRS1, EPS8L1, EPS8L2, ERAL1, ERBB2, ERCC5, EREG, ERICH5, ERP44, ERRFI1, ESR1, ETFA, ETS1, ETV4, EXOC6, EYA2, EYA4, F2RL2, FA2H, FAAH2, FAIM, FAM107B, FAM124A, FAM149A, FAM162A, FAM168A, FAM169A, FAM174B, FAM20A, FAM217B, FAM241A, FAM25C, FAM43A, FAM81A, FAM89A, FANCF, FAR1, FBLN1, FBLN2, FBN1, FBXO25, FBXO32, FBXO33, FERMT2, FGF18, FGF2, FGF5, FGG, FGGY, FHOD3, FILIP1L, FKBP1A, FLNB, FLOT2, FLRT2, FMN2, FMNL1, FN1, FNDC1, FNDC3B, FOS, FOSL2, FOXA1, FOXC1, FOXP1, FOXP2, FOXQ1, FRAS1, FRMD4A, FRMD5, FRMD8, FSTL1, FUNDC2, FUT8, FUZ, FXR1, FYTTD1, FZD1, FZD8, G0S2, GAD1, GAL3ST1, GALNT10, GALNT12, GALNT14, GAREM1, GAS2L3, GAS6, GAS7, GATA5, GATA6, GATD1, GATM, GBP5, GCLC, GCNT1, GCNT3, GCOM1, GDA, GDF15, GDF6, GFRA1, GGA2, GKAP1, GLCCI1, GLI1, GLIPR2, GLS, GLT8D2, GM2A, GMFB, GMPR2, GNAI2, GNB4, GNPDA2, GNPNAT1, GON7, GOSR1, GOT1, GPALPP1, GPAM, GPD1L, GPM6B, GPR135, GPRC5A, GPT2, GPX1, GPX8, GRB10, GREB1, GRPEL2, GRSF1, GSC, GSR, GSTP1, GSTT2, GTF2A2, GYS1, H1-0, H1-1, H2AZ2, H3-3A, HACD3, HACD4, HAUS4, HAX1, HDAC4, HDAC6, HEATR5A, HECTD1, HEG1, HERPUD1, HEXA, HEXIM1, HEY1, HEYL, HFE, HGD, HHAT, HIBADH, HIF1A, HILPDA, HKDC1, HLA-A, HLA-B, HLA-C, HLA-E, HLA-F, HLA-G, HLF, HMGB1, HNRNPA3, HNRNPC, HNRNPH3, HNRNPLL, HOGA1, HOXC9, HOXD1, HOXD8, HRK, HS3ST1, HS6ST2, HSBP1, HSPA1A, HSPA8, HSPA9, HYI, IARS1, IBSP, IBTK, ICAM2, ICE2, ID1, IDH1, IDH2, IDNK, IFRD1, IFT122, IFT172, IFTAP, IGF2, IGFBP2, IGFBP3, IGFBP5, IGFN1, IL11, IL18, IL18R1, IL1A, IL1R2, IL20RB, IL6ST, IL7, IL7R, ILF2, INAVA, INHBA, INHBB, INPP4B, INSIG2, INSYN1, INTS14, IP6K1, IP6K2, IRF2BP2, IRS2, ISYNA1, ITGA6, ITGB1BP1, ITGB2, ITGB6, ITGB8, ITPK1, ITPKA, ITSN2, JAK1, JAKMIP1, JDP2, JHY, JKAMP, JMJD6, JMY, JPH3, JRK, JUN, KANK4, KATNAL1, KBTBD7, KCNG1, KCNK1, KCNK5, KCTD1, KCTD10, KCTD11, KDM3A, KGD4, KIAA0319, KIAA0513, KIAA0586, KIAA1143, KLF14, KLF4, KLF5, KLF6, KLF7, KLF8, KLHDC2, KLHDC9, KLHL2, KLHL5, KNDC1, KRABD4, KREMEN2, KRT10, KRT19, KRT222, KRT7, KRT8, KTN1, KYNU, LACTB, LAMA1, LAMA3, LAMP1, LAPTM4B, LARGE1, LARP6, LDHA, LFNG, LGALS3, LGR6, LHFPL6, LIMCH1, LIMS3, LIN7A, LKAAEAR1, LMCD1, LMLN, LMO2, LMO7, LNPK, LONP1, LONRF2, LOXL1, LOXL2, LOXL4, LPCAT1, LPP, LPXN, LRAT, LRRC28, LRRC3, LRRC37B, LRRC38, LRRC49, LRRC58, LRRIQ1, LRRN4, LSM12, LSM3, LTBP1, LUC7L3, LURAP1, LURAP1L, LYPD5, LYPD6, LYPLA2, LYSMD2, MAL2, MAN2A2, MANSC1, MAP2K1, MAP2K3, MAP2K5, MAP2K6, MAP3K15, MAP3K5, MAP3K6, MAP3K7CL, MAP6, MAPK6, MARK1, MAST4, MAVS, MB21D2, MCAM, MDH2, MDK, MDP1, MECOM, MED4, MEF2A, MEGF6, MEGF8, MEIS1, MESP1, MEST, MEX3B, MFAP3L, MFSD1, MGAT3, MIA2, MID1, MID1IP1, MIF4GD, MILR1, MINDY2, MIPEP, MKKS, MKX, MLF1, MLLT11, MLLT3, MME, MMP13, MNAT1, MNT, MOXD1, MPHOSPH8, MPP1, MPP7, MPST, MRAS, MREG, MRPL23, MRPL43, MRPL46, MRPS35, MSL1, MSL3, MSR1, MSX1, MT1A, MT1B, MT1E, MT1G, MT1H, MT1X, MT2A, MTCL1, MTFR1, MTHFD2, MTHFD2L, MTHFS, MTSS1, MXD1, MXRA5, MXRA7, MYCBP, MYCBPAP, MYEOV, MYH10, MYL6, MYLK, MYO18A, MYO5A, MYO5B, MYO5C, MZT1, N4BP2L2, NAB1, NAGK, NAIP, NAP1L1, NAP1L2, NAPRT, NARF, NAV1, NBN, NBR1, NCF2, NCKAP5, NCOA7, NDRG1, NDUFAF1, NDUFC1, NDUFS1, NEBL, NEDD4, NEDD8, NEK1, NEK10, NEK11, NEMF, NEO1, NEUROD2, NEXN, NF1, NFE2L1, NFKBIZ, NFYA, NGEF, NGRN, NHLRC3, NICN1, NID2, NKD2, NKTR, NLGN4X, NMB, NME3, NME5, NME7, NMNAT2, NMNAT3, NMT2, NMU, NPNT, NR0B1, NR1D1, NRBP2, NRG1, NRG2, NRTN, NSRP1, NSUN7, NT5C3A, NT5E, NUCKS1, NUDT1, NUDT6, NUDT7, NUFIP2, NUP62CL, NUPR1, NUTF2, OAF, OGFOD3, OLFM1, ONECUT2, OR7E24, ORM1, OSGIN2, OVOL2, P3H2, PAIP2B, PALM2AKAP2, PAN3, PAPSS2, PAQR5, PARP16, PARP4, PATZ1, PBRM1, PCDH10, PCDH20, PCDHB5, PCED1B, PCK2, PCSK5, PCSK6, PCTP, PDCD6IP, PDCL, PDE11A, PDE4A, PDE4DIP, PDE6A, PDE8B, PDGFRL, PDK1, PDLIM2, PDLIM3, PDLIM4, PDLIM5, PDPN, PDS5B, PDZK1, PEBP1, PECAM1, PEX12, PEX14, PEX2, PFDN5, PFKFB4, PFKM, PGAM1, PGAP4, PGBD3, PGD, PGR, PGRMC2, PHF11, PHGDH, PHLDA1, PHLDB2, PHLDB3, PIGF, PIGP, PIK3CB, PIK3R1, PIMREG, PIR, PITPNC1, PKD2, PKDCC, PKP3, PLA2G7, PLAA, PLAAT1, PLAU, PLCB4, PLCD3, PLCG2, PLEC, PLEKHG1, PLEKHG4, PLEKHH3, PLIN2, PLIN3, PLK2, PLOD2, PLPP4, PLXDC2, PLXNC1, PMAIP1, PMEPA1, PNPLA4, POLH, POLR1D, POLR3E, POLRMT, POMP, PORCN, POTEF, POU5F1, POU5F1B, PPARG, PPCDC, PPFIA4, PPIA, PPIAL4A, PPM1A, PPM1E, PPP1R13L, PPP1R14C, PPP1R1A, PPP1R1B, PPP2R3A, PRAG1, PRDX2, PRKAB2, PRKCA, PRKCH, PRMT2IP, PROC, PRR15, PRR16, PRRX2, PRSS2, PRSS23, PRUNE2, PRX, PSAT1, PSG1, PSG11, PSG3, PSG4, PSG6, PSG7, PSG8, PSG9, PSMA3, PSMA6, PSMC6, PSME2, PSPC1, PSPH, PTEN, PTGS1, PTGS2, PTN, PTP4A2, PTPDC1, PTPN18, PTPN21, PTPRB, PTPRS, PTRH2, PTX3, PXK, PYGB, QKI, RAB11FIP2, RAB11FIP4, RAB27B, RAB39B, RAB3B, RAB3IL1, RAB3IP, RAB42, RAB4A, RAB9B, RABGAP1L, RAC2, RADIL, RADX, RAG1, RALB, RALGAPA1, RAP2A, RAP2B, RAPGEF3, RARA, RASD1, RASEF, RASGEF1A, RBBP4, RBBP8, RBM3, RBM47, RBMS3, RBP4, RBPJ, RBPMS2, RCAN2, RDH10, RECK, RELB, RESF1, RETREG1, RFLNA, RFLNB, RFTN1, RGS16, RHOD, RHOU, RIC8A, RIMBP3, RIMS4, RIN1, RIPK2, RLN2, RNASEH2C, RNF128, RNF135, ROPN1L, RPL14, RPL15, RPL19, RPL21, RPL22, RPL23A, RPL24, RPL27A, RPL4, RPS13, RPS29, RPSA, RRAD, RSRC1, RSRP1, RSU1, RTF2, RTL3, RTL8C, RTRAF, RUBCN, RUNX1T1, RUNX2, RUNX3, RXFP1, S100A10, S100A2, S100A3, S100A6, S100P, S1PR1, SACS, SAMD13, SAMD5, SAP18, SAP30BP, SBSPON, SCFD1, SCG2, SCGB2A1, SCHIP1, SDC4, SDF2, SDR42E1, SEC13, SEC22A, SELENOP, SELENOS, SEMA3A, SENP2, SENP6, SEPSECS, SERPINA3, SERPINB1, SERPINB5, SERPINB9, SERTAD2, SERTAD4, SFRP1, SGK2, SGPP2, SH2B3, SH3BGR, SH3BGRL3, SHC2, SHISA2, SHISA3, SHMT2, SHROOM3, SIK1, SIRPA, SIRT1, SLC12A7, SLC16A2, SLC16A3, SLC18B1, SLC22A15, SLC22A16, SLC22A4, SLC22A5, SLC24A3, SLC27A2, SLC2A1, SLC30A1, SLC33A2, SLC38A1, SLC38A2, SLC39A8, SLC3A2, SLC47A1, SLC67A2, SLC7A11, SLC7A5, SLC9A9, SLCO2B1, SLCO4A1, SLFN11, SLPI, SMAD5, SMARCA4, SMOC2, SMOX, SMS, SNAI1, SNAI2, SNAPC5, SNN, SNTB1, SNUPN, SNX12, SOCS3, SOD2, SORD, SOX17, SP110, SPA17, SPACA6, SPACA9, SPANXA1, SPANXB1, SPANXD, SPG11, SPINK13, SPINT2, SPIRE1, SPP1, SPPL2A, SPRY1, SPRY4, SPRYD7, SPSB2, SPTLC2, SQOR, SRD5A3, SRGN, SRP72, SRSF12, SRSF6, SRXN1, SS18L2, ST3GAL1, ST3GAL4, ST6GAL1, ST6GALNAC6, STARD13, STARD3, STAT1, STEAP1, STEAP2, STEAP3, STK11IP, STK32A, STK39, STOX2, STRN3, STXBP6, SUGT1, SULF2, SULT1A1, SULT1A2, SULT1A4, SUPT6H, SUSD3, SVIL, SVOPL, SYBU, SYCP2, SYNC, SYNDIG1, SYNJ2, SYNPO, SYT15, TAF9B, TAGLN2, TAP1, TAPT1, TARDBP, TARS1, TBC1D23, TBC1D8, TBC1D9, TBX1, TBX15, TBX3, TC2N, TCAF1, TCEA1, TCEAL5, TCEAL8, TCEAL9, TCF12, TCF4, TCIM, TDO2, TENM2, TFCP2L1, TGFB2, TGFBI, TGM2, THBD, THBS1, THRB, TIAM2, TIMD4, TIMM9, TINAGL1, TLN2, TLR3, TM4SF1, TM9SF2, TMA7, TMC5, TMED9, TMEFF2, TMEM120A, TMEM128, TMEM14A, TMEM170A, TMEM218, TMEM237, TMEM33, TMEM44, TMEM54, TMEM87A, TMEM8B, TMOD1, TMPRSS3, TMSB10, TMSB15A, TMSB15B, TMTC2, TMTC4, TMX3, TNFRSF11B, TNFRSF19, TNFSF12, TNS4, TOMM40L, TOP2A, TOX2, TP53I13, TP63, TPD52L1, TPM1, TPM2, TRAPPC13, TRAPPC6B, TRIB3, TRIM2, TRIM31, TRIM6, TRIM68, TRIM69, TRIO, TRIQK, TRPC6, TRPM2, TSC22D2, TSGA10, TSHZ3, TSKU, TSLP, TSPAN1, TSPAN15, TSPAN18, TSPAN19, TSPAN2, TSPAN33, TSPAN5, TSPYL5, TST, TTC13, TTC21A, TTC23, TTLL3, TUBA3C, TUBA4A, TUBA8, TUBB, TUBB2B, TUBB3, TUBGCP3, TXLNG, TYMP, UAP1, UBB, UBC, UBLCP1, UCHL1, UCP2, UCP3, UFM1, UGCG, UGDH, UGT2B10, UGT2B28, UGT2B7, UHRF2, ULK1, UNC119, UNC5B, UQCC6, UQCRC2, USP18, USP3, USP46, USP53, USPL1, VAMP3, VAMP8, VAV1, VAV3, VEPH1, VGLL3, VMA12, VNN2, VOPP1, VPS37A, VWA5A, VWF, VXN, WARS1, WDR37, WDR6, WDR72, WHRN, WLS, WNT2B, WNT5A, WSB2, WWC3, WWTR1, XBP1, XPOT, XRN1, YARS1, YLPM1, YOD1, ZBED2, ZBED3, ZBTB3, ZC3H13, ZC3HAV1, ZCCHC8, ZDHHC14, ZDHHC3, ZFAND6, ZFP36L2, ZFX, ZFYVE1, ZNF114, ZNF143, ZNF226, ZNF280C, ZNF283, ZNF284, ZNF395, ZNF397, ZNF404, ZNF429, ZNF439, ZNF442, ZNF462, ZNF480, ZNF514, ZNF518A, ZNF518B, ZNF519, ZNF556, ZNF559, ZNF577, ZNF578, ZNF585A, ZNF598, ZNF608, ZNF609, ZNF626, ZNF649, ZNF654, ZNF69, ZNF853, ZNF879, ZNRF1, ZNRF2, ZP1, ZSCAN16, ZSCAN20, ZSCAN31
